Paper: PMC12521691
Gene lists read by software from the paper's tables and supplementary files (Rummagene). Names were converted to human gene symbols, whatever the organism studied; row order is not kept.

Column: 12672_2025_3718_MOESM2_ESM.xlsx-Table_S1-Table_S1_The_genes_associated_with_UPR
Genes (175): CXXC1 TARS1 AGR2 ATF3 BAX DNAJC10 SEC11A NCK1 ATF4 OS9 PDIA6 SHC1 HERPUD1 SPCS3 ZBTB17 DNAJC3 SLC1A4 SSR1 EIF4G1 HYOU1 BHLHA15 CREB3L3 EXOSC10 PIGBOS1 EIF2AK3 SRPRA SKIC3 BCL2L11 CNOT2 EEF2 YOD1 HERPUD2 RACK1 ERLEC1 WIPI1 DERL2 CTH VAPB PAIP1 SDAD1 GOSR2 EIF4E NOP56 PARN EIF2S1 YIF1A HSPA5 TMED2 FICD NHP2 ATP6V0D1 FKBP14 CDK5RAP3 PIK3R1 PTPN1 ASNS DCP2 RPS14 VEGFA BAG3 BOK EP300 SEC31A EIF4A2 SERP2 NFYB DERL1 NFYA EIF4A1 MBTPS1 GEMIN4 PSAT1 ERMP1 KHSRP YWHAZ DDRGK1 SLC7A5 ATF6 PDIA5 DNAJA4 EXOSC4 EIF4A3 XBP1 ERN1 UFL1 ERN2 PPP1R15B CEBPB CREB3L1 SERP1 DDIT3 CCND1 EIF4EBP1 CHAC1 DCTN1 POP4 MTHFD2 IMP3 TMTC4 AMFR NFE2L2 LSM1 ARFGAP1 PARP16 EDEM1 NABP1 PPP1R15A STUB1 KIF5B DERL3 BFAR EXOC2 CREBZF RHBDD2 CREB3 TMEM33 TUBB2A QRICH1 HSPA9 H2AX CNOT6 IGFBP1 BAK1 NOP14 CREB3L4 SRPRB ERO1A IFIT1 EXOSC1 CEBPG SELENOS DAB2IP SLC30A5 PREB CNOT4 HSP90B1 ABCA7 CALR LSM4 CREB3L2 PTPN2 NCK2 NOLC1 TBL2 ATF6B NPM1 STC2 IARS1 CCL2 CKS1B DKC1 DNAJB9 MTREX EXOSC2 DDX10 DCP1A DDIT4 SPCS1 RRP9 MBTPS2 WFS1 TATDN2 FGF21 XPOT KDELR3 EDC4 ALDH18A1 COPS5 BANF1 EIF2AK2 EXOSC5 EXOSC9 TSPYL2 FUS VCP

Column: 12672_2025_3718_MOESM3_ESM.xlsx-Table_S2-Table_S2_The_UPR_related_genes_were_correlated_with_prognosis_of_HER2-low_breast_cancer_patients_in_TCGA_cohort
Genes (16): PIK3R1 CNOT2 DERL1 EIF4G1 EIF4A2 DDRGK1 EXOSC4 COPS5 NOP56 DCP1A SERP1 DKC1 NOP14 OS9 VCP HSPA9

Column: 12672_2025_3718_MOESM4_ESM.xlsx-Table_S3-Table_S3_The_UPR_related_genes_were_correlated_with_prognosis_of_HER2-low_breast_cancer_patients_in_GSE159956_dataset
Genes (31): NCK2 EIF2S1 KDELR3 KHSRP XBP1 ERO1A ATF4 CEBPG HSPA5 LSM4 IARS1 AGR2 ASNS STC2 NPM1 EEF2 NOP56 DKC1 EIF4G1 YWHAZ RPS14 H2AX EIF4EBP1 BAK1 MTHFD2 POP4 COPS5 PTPN2 TARS1 XPOT NFYA
